Gene lists read by software from the paper's tables and supplementary files (Rummagene). Names were converted to human gene symbols, whatever the organism studied; row order is not kept.

Genes (10): CD19, CD200, CD22, CD34, CD4, CD5, CD8A, FCER2, MME, SPN
Column: v1.xml-Table_I-Phenotype

Paper: PMC5779854
